Paper: PMC8175581
Source: Rummagene, which extracts columns of genes from supplementary tables. Genes are given as human symbols even where the study used another organism, and not in the table's order.

Column: 42003_2021_2231_MOESM5_ESM.xlsx-Fig2a-State; 42003_2021_2231_MOESM5_ESM.xlsx-Fig2b-Unnamed_0; 42003_2021_2231_MOESM5_ESM.xlsx-Fig4a-d-Unnamed_0
Caption: URL. All annotations are also included in Supplementary Data 1. Source data for Figs. **2**  Supplementary Data 2
Genes (18): FAU RPS13 RPS28 RPS27 RPS5 RPS24 RPS15 RPS25 PSMD1 RPS23 RPS18 RPS29 RPS26 RPS21 RPS17 RPS19 RPS20 RPS16
